Gene lists read by software from the paper's tables and supplementary files (Rummagene). Names were converted to human gene symbols, whatever the organism studied; row order is not kept.

Genes (409): ATP6V1C2, TRPV2, PTK7, MAGEL2, PMAIP1, CTRL, NLGN3, AP1B1, AWAT1, CLSPN, CRYBB3, SHH, KCTD20, DVL3, KIF2A, ATR, CAV2, HSF1, PSEN1, PIK3C3, GDNF, IFNA5, TAOK3, ANK3, CD68, H3C3, BLK, ICAM1, ILK, LHX4, NLRP12, IFNG, CBR3, PTPN23, PCDHA7, SYBU, GPRC5B, CASP8, RGPD1, FAM131B, PAF1, CCND1, TBC1D30, COL18A1, CWC27, CNGA2, C4B, CTBP2, LRRK2, GRIN1, RASGRP1, GDF10, PKN2, SOD2, AMOT, RHOQ, B9D2, GPI, SH3RF2, ISG15, ADGRL4, ODAM, YWHAE, DOCK5, HLA-DRB4, MAP1LC3C, MYOG, CNPY3, BBS12, RXRA, IKBKG, PLA2G4A, PACSIN3, MRPL12, EXTL3, PDK4, TAB2, MUC19, CCDC88A, GTF2A2, RGP1, OXCT1, TRIM59, SLC60A1, IHH, SOX4, DAPK3, COPS4, TFAP2B, DBF4B, UBC, UBA1, CUL7, MC4R, AP3B1, BSN, CLCN3, SLC16A3, OR6C74, COPS3, CHMP4A, CDH15, SPOCK1, PLAUR, UQCRC2, TNR, CLIP1, TSSK2, GPX1, SIPA1L1, SARDH, EXO1, NR2E1, RAF1, SCN4B, NACC2, BMS1, KCNJ6, ACADVL, ATG7, THOC5, PCBD1, AKR1D1, HINFP, MAP3K12, NOTCH1, MTHFD1L, HSPA1L, CD180, RCL1, SRPK1, POU5F1, FOS, JAG1, PAWR, IRF7, CCN1, H4C13, IFNL3, DMD, FOSL2, MYLK3, SOHLH2, PKIG, CASP10, REL, CER1, TNFRSF8, CALCOCO2, RBM38, EPHA6, STARD13, VCAM1, C1GALT1C1, CLCN5, PML, PICALM, COL11A1, TNFRSF12A, SYK, MORF4L2, CBX5, IDH2, SSX2IP, ADRB1, SYNJ1, TARDBP, RPS15, CLDN8, OR4F5, HNF4A, CD3G, ASTN2, LAT2, ITGB3, PLA2G6, S1PR4, FGFBP1, KAT6B, DHX36, WT1, PRKCQ, SMURF1, NKX3-1, PTCD1, MECP2, TENT4A, PFKM, NHLH1, MSX1, CIB1, SS18L1, DAB2IP, GLUD1, MACROH2A2, REN, SLC6A20, CLASP2, PRPF31, MELTF, FKBP1B, CEP57, VAMP8, PRKAA1, ATP6V0A4, MYADM, ITPR3, CRYAB, ZNF473, NASP, MYF6, RAB11FIP5, SLC52A2, AIF1, PEX2, STAT5A, MIXL1, PTEN, VBP1, NOS2, C4A, CORO1A, SELENOT, TTPA, ADNP, IGFBP2, ZEB2, OR2AG1, ERCC1, ENAH, HMBOX1, APP, AXIN1, CTNNB1, NCOA6, URI1, ATF2, GPSM3, GRIN3B, PSMD6, DACT1, CDC42, PTK2, BCAR3, GJD2, ITPKA, PMPCB, ABCG5, SRGAP2, PLD2, BMPR2, MAGEA2, LAMA2, DEFB132, GJA4, GPR37L1, FOXD4L6, IL17B, SLC16A1, CD40, GSR, SLC25A5, OR5W2, ZNF280D, CALHM1, PKM, PIK3CG, GCAT, ETFBKMT, ALOX12, ANO1, CCNB3, DGAT2, DNAH14, RIMS3, LMO7, BARHL1, GLMP, EPHA4, POLR2M, NME1, CSNK1E, FABP12, BOD1, HIPK2, USP14, SDC4, IL5RA, SLC24A3, TBX1, PIK3R1, CXCL11, DMRT1, TNFRSF21, AFTPH, SERP1, SPTBN5, MACROD2, BLOC1S5, GHRL, FAM9B, BRS3, TNNC1, PBK, HSD17B4, ELOB, CALM1, CRH, RSPO3, JTB, SH3PXD2B, FPGS, POLR1G, TGM2, RALGDS, RPL39, PDLIM5, RXFP4, ITGB1BP1, ZKSCAN2, RAP2B, HEPH, USP17L2, PSMC3, FZD2, CST9, AMELX, UBB, IGF2BP3, OR6C68, HINT2, SERTAD3, ELMO1, SCG5, SIX3, CORO7, SAP130, SLC25A3, AGT, TTLL7, CACNA2D2, DNM2, RND2, PODXL, PROX1, PPM1B, SMAD4, ADRA1B, ATP6V0E1, GCN1, TLR7, EZH2, SYNRG, CDKN1B, NFE2, HLA-DPA1, USP4, MRPS12, BAK1, NPAS4, SMAD3, MRPS26, PRRC2C, RAB3GAP1, SELENOI, TGFB1, ACOT1, SQSTM1, MTMR14, IL1B, FAF1, NOTO, IL12A, MED1, ID1, PHC2, LRP4, DRAXIN, TRPM1, DMRTA1, PHLDA2, CNGA3, ARF6, HNRNPF, IL23A, BACC1, ALX1, CHGA, TRIP10, TEX14, DMTN, DUSP11, PYGL, LEF1, KARS1, VASP, CATSPER4, CD28, TOR1A, IL17RB, ATP6V1D, RHBDF1, GNG3, ALAD, KDM4D, ANAPC13, ZNF541, PRTN3, NFKBIA
Column: pone.0200003.s006.txt--Unnamed_410

Genes (403): ST6GALNAC1, SLIT2, COG4, DNAJC3, CDON, SRPX, HDAC7, KLF4, SUSD4, EIF3I, IL33R, KISS1, ERRFI1, LAMP2, CLGN, PLS1, SLC26A6, PREB, ST6GALNAC2, PTBP1, POSTN, TUBB2A, IL2RA, SHFL, RHEBL1, MYBBP1A, FOXL2, MUC20, DUOX2, ZNF675, PLA2G1B, CCL22, POLR3K, CKAP5, MAP4K2, CXXC4, PRKAR1A, GBP3, KCNN1, RPS6KB2, PARK7, OBSL1, CAPZA1, ARPC2, ADAMTS9, CD151, UGT1A4, IPO4, NKX2-6, TMED2, CLCN3, FOXO1, IFT20, CACFD1, HIBCH, BAIAP2, CCL3L3, FGFR3, BMERB1, SMARCC1, NIPBL, SNRPB, RPTOR, IRS1, HBS1L, CBLN1, SLC6A1, EIF3L, CHMP4A, ASH2L, NRARP, APEX1, NUP155, OR11L1, ADCYAP1, AURKB, RNF32, OPA3, IGDCC3, TOP6BL, NME3, RIPK1, SERPINE1, SYK, DAOA, KNTC1, SNX3, SPAG5, HNRNPA1, COX10, UTP23, COLEC12, KDM1A, RPL37, KCNK5, YWHAG, MCEE, FARSA, MMP12, DNMT3A, CCR5, NUP214, PAWR, RAC2, PPARD, CARMIL1, DYNLT3, ACVR1, CLIC5, FIGNL1, NLRC4, ADCY8, LRRC8A, LSM1, TRIM72, H4C9, WARS1, OR5H15, PTK7, AGTR1, NDUFS6, UBA7, SGIP1, NR2C2, RGCC, NONO, SLC4A11, NDUFV1, CYB5R3, CCL18, TMEM192, TRMT5, TCF15, SWAP70, CLN3, GAK, CNR1, DUSP6, HSP90AB1, SALL1, BMP2, POM121, HCN4, RXRA, MLX, WNT4, NUMB, TBX3, MUL1, GRIK2, DDIT4, PROX2, ELMO1, GTF2H5, GPR88, LRRTM4, TDG, INSIG1, STARD9, TIPE1, HMGCS1, OCSTAMP, TNFSF12, WNK2, LONP1, RCC1, BRAP, ARID1A, LNPEP, ATP5ME, MMP9, S1PR1, DACT3, ILK, USP9X, RASL10B, FGR, MIPEP, ARFGEF2, EDN3, PIK3R1, DEPDC1B, PCBP4, VTN, DIAPH1, AP2M1, POR, CREG1, MYO7A, IFT54, TGFB1, GCNT4, VDAC1, KIF17, MAK, COX6B1, CDHR2, EXOSC3, PFAS, BLZF1, SKIL, PIK3R5, LTK, NAB1, RIOK2, TPCN2, OGT, ETS2, EDC3, PRKAA2, ADORA2A, PKLR, NKX6-1, GREM1, EOMES, TXNDC2, SLAMF6, TERT, H4C11, ASIC2, TAF12, RBPMS, SEMA3F, HAS2, F11R, PPBP, POLR2I, GCNT2, NMB, NPR3, PYGM, KCNC3, NOTCH1, NFKBIL1, MSH5, AP3S1, SEMA3E, DRD3, VCY, PAF1, CYCS, TSPY1, TP63, BIRC7, SCN5A, EDNRA, DDIT3, PMAIP1, ARF1, SGSM3, NR1H4, BAX, PPARG, IPO11, SEMA4A, MAPK1, SEMA3D, DNM1L, KARS1, DMPK, COQ7, POLR2H, B4GALT5, PKD1L1, MYO1C, HAT1, KL, PHYH, SLC26A3, TNFRSF9, FBXO4, PSMA4, STAM, TRIM6, CDK5R1, PRDM2, CCDC88B, MDH1, PARP16, PDGFRB, SH2B1, SLC34A1, REEP4, INO80B, CYP26A1, ERCC8, BOLL, FRK, JAK2, UCHL1, KRT27, FUT5, HLA-DRB3, NSD1, TIAM1, SPINK5, DUSP4, LAMA2, TMEM102, CSTA, MED17, SST, ARHGEF1, RAB3D, TULP1, MAGEL2, TACR1, TFRC, SPTBN4, EIF2AK2, DGKI, SCN11A, HACD4, RBPJ, NTRK1, ZNF583, BACH2, NDUFS7, ATP6V1G1, CBFA2T2, JAM2, UGT1A10, TBC1D2, MAPK11, HTR7, LBP, PASK, LIMA1, PCDHGC3, C2, KRT33B, ODAD3, ARFGEF3, PRTN3, TRIM21, SIAH2, SNX33, GDF2, YWHAB, VAMP2, BMPR1B, SLC9A3, GRIN1, AZU1, CNGB3, TNFAIP1, MKKS, BHLHE41, TMOD2, AHSG, PANK2, USP10, TXN, PYCARD, CALM1, NOS3, ATP5MG, UBE2V1, ST8SIA3, FLRT1, BCAP31, OR14A16, OR1I1, MRGPRE, CCL2, ERO1B, WNT5A, GIPC1, LHCGR, OR52B6, SULT1A4, GOPC, RPS6KC1, TRAPPC4, APBB2, DGAT2, CASQ1, CHD1L, CAV3, TSPAN8, STXBP5L, GOLGB1, ZMYND11, GORASP1, RBPJL, MAPK7, HPSE, F12, ZRANB3, BAAT, PAX8, PDGFC, CRX, CALHM1, SCO2, OMD, NAV2, ATM, BPNT1, ELOVL1, NR1D1, SIX1, PAX3
Column: pone.0200003.s006.txt--Unnamed_411

Genes (400): SGIP1, TFAM, CUX2, KHK, RPS25, SOD1, BRD3, GNG3, TUSC3, SNAI2, DNMT1, HR, GPX1, OR2A5, SOS2, TXN, ATXN1, GPHRA, IFT20, PKD2, NRAS, SPATA20, PLS1, GDF6, PCP4, PIN4, ROGDI, NUPR1, RCE1, HEY1, MAPK9, PDGFRA, PIK3R2, ATRX, TSSK6, RFTN2, DUSP10, RTN4R, IGF2, PLCH1, RAP2C, TPM2, DAB1, SERPINF1, DNAH8, GPRASP3, POLG2, ATP5ME, CDKN2A, LMOD2, MMP3, ANXA2, MAN1C1, STAP1, EIF4EBP1, DYRK1A, SLC8A1, FOXD1, CLIC4, CCNB1, DRP2, MYLK4, ATR, ABCC2, SCGB3A1, PSMB5, PDP1, ODAD3, HPX, CTLA4, PAK4, GEMIN6, TNFRSF10C, POPDC1, IRAK2, NLRP1, PATL2, NGRN, PMAIP1, TBXA2R, CALM3, UBE2I, GCA, FLI1, TTPA, ZBTB1, RHBDD1, BBS2, MST1R, EXOSC6, CLCF1, GALR2, SORBS1, GDF5, UBE2A, THEMIS, PTPN6, VEGFC, NEO1, OR2F1, ACAA2, QKI, SLC4A5, SLC35D2, PRM2, ATP6V1H, IFI30, GLDC, KCNB1, ANP32B, NR2F2, HDAC3, NUP62, CDK16, PHKA2, ITGA3, CFI, CDX2, PSME4, UCP2, NCSTN, ABCG5, SPPL3, LCP1, VLDLR, HAUS6, MMP19, SLC6A15, CDKN2C, CCN2, OR4D5, HDAC6, MGARP, GRK5, ACBD6, CHRNA5, TLR8, CRHBP, OLA1, DCTN3, PPAT, ALOX15, NLRC5, CCDC39, VAMP2, ZNF281, WIZ, RAD50, POTEF, TAS2R60, KIN, PRKCZ, SCAMP5, MTG2, STX1A, TGFB1, TRPV1, CPNE6, TULP2, PYDC1, ARRB1, ITGB3, CSK, CDK5R1, GRIK3, CKAP5, BAX, HLA-DRB5, CASP1, VAMP7, RHOF, DRD4, B3GALT6, PRORP, NFKB1, INPP4A, LRRTM3, SYNE4, CYP26C1, FBXO7, NPPC, SHANK3, MAGI3, HAUS8, FOXF2, BSG, SLC25A15, KCNG3, FLNA, SLITRK1, CLCN4, EIF2S1, LAMB1, AMBRA1, DSC1, PRDX3, MATN1, CRPPA, TTLL5, KBTBD13, CDK5RAP3, SYT10, AGO3, GUCA1B, KYNU, STAM, ZZZ3, MAPK8IP3, P2RX4, ATP2B4, RHD, POLI, HSD17B8, FBLN1, FAM89B, TNFRSF8, TNIP3, RB1, CANX, GSTM2, CAV1, DNM2, RAB5B, PAX6, RFC2, MAPK14, NOS1, CD40, LRP6, PSMA1, TLN1, FLRT2, FADD, EPB42, PSMD9, GGT5, MAVS, ZFP91, NPPB, PRKACG, CBX4, SPHK1, EPB41L5, TRIB3, BECN1, CCL21, EXOC1, PACSIN2, PDCD6, ANXA5, CENPA, ELF3, NKX6-1, PPARGC1A, GAPDHS, MIF, TNK2, LYL1, GZMB, TP63, UBE2U, AMN, WFDC3, GJA4, UBE2K, CD40LG, TYR, LOXL2, HLA-DMB, COX15, GGT1, FEM1A, OR10H3, DEGS1, STMN1, BBS4, STRN, KNG1, RNPEPL1, NEDD4L, MRPL58, MRPS35, CLIP1, HOMER1, NPTN, PXN, C5AR1, MYOCD, GOT1, PPP1R17, RBM41, PLD2, ATP2C2, MGLL, CBR4, POU3F4, NTMT1, PAPOLA, CACNG8, MAPK1, OGDH, CRYM, AMIGO1, APPL2, RUVBL2, OR10S1, CACNB4, CHTOP, CD36, CELF1, EXOC3L1, MLC1, MYOD1, MEFV, NEUROD2, HMX3, TMED4, SLC34A1, ALKBH7, MEF2C, HMGCR, H2AZ1, DEFA5, NLRP6, SEC24A, SIN3A, LYN, UTS2R, HM13, BRSK2, SLC9A7, COL5A2, GREM1, WEE2, OTP, CLEC4E, EVL, HOXB13, ELAPOR1, UGT2B7, SERPINF2, AGT, KCNA5, LUZP1, CSF1R, CCL20, MTOR, FASLG, FGFR1, DMRT3, CLCC1, WAC, P2RY2, SYK, CTU2, FZD8, PLXNB2, OR1L1, TRAPPC6A, FMN1, KRAS, SIX1, BUB3, ABCA7, CMKLR1, SMAD2, PRKAR2A, LAMP3, CCL11, CALM2, EPB41L3, CHN1, AREG, ATP6V0E1, AMFR, DNAI1, CDK5, PTAFR, TFAP2A, CERS6, BMP6, RBCK1, EML1, UQCRC2, COCH, SOX8, CTSH, DHX37, CXCR3, CLIP3, SERINC5, SF3B2, PRKCQ, BAZ1B, PINX1, H3C11, BCL2L11, LETM1, OR10A2, ASF1A
Column: pone.0200003.s006.txt--Unnamed_412

Genes (403): BAD, KIF2B, GNAI3, IGF2BP1, GJC1, GNG10, ABCA2, FAIM2, KNG1, KNCN, BMPR2, RGR, DAB2IP, GPR6, IST1, CALM3, FRG1, TAS2R40, HGF, PPARGC1A, PPP1R9B, GZF1, ZC3H12A, PLK2, TSPAN17, GAB1, NUP153, MEN1, TFAP2A, NCOR2, GRIA2, NBEA, PGGT1B, FGD5, SP140, TSC1, THNSL2, ERBB3, PDCD6IP, EID3, STX4, PCDH19, NRAS, SNX9, CHRNA4, KDELR1, DNAJB2, USP20, TTK, MRPL47, CRAT, C8B, ADORA1, LAMTOR3, PDE6A, ATG4A, LEP, CXCR6, MERTK, SKI, CDK11B, TNFSF10, NDUFA7, CTNNA2, UQCRQ, FZD2, HOXD11, DLG4, TTBK2, SRA1, LFNG, TNFAIP3, TBX21, GK5, PBX1, MECP2, LAMA5, CHST3, CRYAA, CC2D2A, FKBP4, CYP2C8, GEN1, ANKS1B, RUNX1, FASLG, NAALAD2, ZNF431, SLC15A3, CAMKK1, UBL5, RCE1, YES1, TRAM1, IL36G, GABRA6, PAM, TIPIN, BLOC1S4, TSSK1B, MRPL13, EDEM2, PAX6, ITGB1, MRPL41, CFAP410, PSMD14, ATP5IF1, MPC1, GLRX2, WDR77, OR6C2, CCKBR, COPG2, TFR2, IRS1, H3C13, MYADM, ALAS1, KRABD2, RIMS3, NR1D1, MAN1B1, RHOG, CCL15, FMNL3, TBC1D22A, PLK1, OR51E2, BUD13, ROPN1B, KCTD9, CRTC2, IGF2BP3, RPL3, ADAMTS18, ACSS1, SMAD3, PHPT1, RABEP2, UBE2B, YWHAQ, DARS1, EGR2, KIF18A, SFPQ, TRPV4, ADAM23, XIRP1, MAPK15, PCDHA2, KCTD8, HYAL1, EID2, RPL15, WNT9A, RNPS1, FOXD1, HK3, LMF1, SYNE1, CDK5, P2RX7, MTNR1B, HSP90AB1, BCL2L1, FBXL22, NMRK2, ADA, LPIN2, SURF1, DNAH12, NOD2, P2RX2, THPO, MAP1LC3B, FUCA1, RGS2, SOCS2, NLRP3, MDFIC, EAPP, FANCF, MNDA, OR51G1, SLC51B, WNK4, AIM2, LAMA3, H3-3A, SPMAP2, ANAPC1, CCT8L2, FOLR2, RAB33A, TIMP2, GHRL, CHMP2A, PIK3R3, HEMK2, UNC13B, CTSV, PICK1, TPSAB1, SLC44A4, S100B, ARC, ITPR2, DUSP10, POFUT2, SLC26A6, KLC2, VSNL1, CCDC40, ARID1A, FXYD2, RPA2, RAPGEF2, NRXN3, ABR, NCK2, TREML1, ANKRD17, AADACL4, FLRT3, ISG15, BLOC1S6, ARF1, PLEKHG5, MECR, TUBB3, DKC1, BBS5, GPX1, ADRB3, ATP2B3, ZNF302, BRCA1, CLASP2, STXBP1, TFAP2B, CCL21, RTN4, KLB, PRKCQ, GABBR2, SLC24A4, NPBWR2, WFS1, PRPH2, SNW1, NDUFB8, BRAF, RPL10L, UBR3, AGL, ZNF695, DGKQ, BMAL1, NCAPD2, POLR2G, KAT5, DHTKD1, KATNAL1, RERE, DDX39B, B4GALT1, RPS6KA5, CD180, RAP2A, TNFRSF8, ELOA2, RPS27, DYNLL2, TRPM2, USP12, ACTR2, KIT, STAT5A, SLC34A1, APLN, H2BC21, ERCC4, CUL2, PRKCI, OR1J1, PSMD2, POLR3K, TM6SF1, ARHGAP35, RHOA, TMED2, CARTPT, OXTR, ABCB6, BCAP31, TCEAL3, CNOT12, BTK, ANO5, SPAG16, EDNRA, CD84, FAS, OR13C9, ZCRB1, SCNN1G, KCNA4, SEH1L, PEPD, AFG2A, CNR2, SNRPD1, CRY1, C2CD5, BAP1, SOX11, CLC, SPRY2, DEFB114, FBN1, KIF20B, OPRK1, INSR, ZNF335, INSIG2, UTS2B, RIPK3, MYO18A, VEGFA, EIF2B5, SHROOM2, TCIRG1, USP4, KCNH7, NODAL, ZEB2, ARID3B, OR10R2, COL1A2, KLHL32, CCR2, LTBP4, KCNE4, MYOC, GOLT1B, L3MBTL1, CPEB1, GRXCR1, PTPRF, CCL8, DMPK, NCR1, IDH1, ITGA2, NLGN3, COL14A1, CEP68, ITGB2, BCL2L13, RLN2, KRT73, FURIN, HMGCS2, PER1, MDH2, CACNG1, PRP4K, LMX1B, DDX49, ATP7B, PLEK, ATP6V1G2, B2M, CDK1, HTR1A, RGCC, FGF1, MDH1, DHDH, BABAM1, ANAPC10, CECR2, PDK2, RNF24, MAP2, GML, SIRT4, LYN, CACNB3, CD244, ITGA9, PARVB, GAS6, ERRFI1, CDK8, STK25, CA7, ESRP1, IRF7, HTR2C, LHX2, RAB8A
Column: pone.0200003.s006.txt--Unnamed_413

Genes (400): MTSS1, HUWE1, NRXN1, TPR, APC, PLK4, CACNG1, CLCF1, FGF8, PSMD10, ZNF586, AMPD3, OR6C4, OR2A2, SLC25A5, FCN1, AGPS, CYP17A1, FSCN2, PLEKHG2, AASDHPPT, SREBF1, NDUFA11, DRD1, RHOV, CLCN1, SMPD3, IQGAP1, PHLDB1, SYT10, SORBS2, TBC1D5, PRKCD, TFR2, SLC2A10, GPAA1, MX2, MBD2, OGT, PHOX2B, HGFAC, EN1, FABP1, TBL1XR1, HBA1, HEY2, VIL1, HUS1, RNF31, CHRD, SPACA7, TRPM6, RHEB, RASSF1, PSMD2, DIAPH1, VAMP7, PIK3C2A, CD28, APEX1, TEX101, SYT11, GTPBP8, SNX14, SEC24D, HES1, RGS20, NRP1, TTLL5, TCF21, NMUR2, ST14, MTOR, MTTP, CYP2C8, SYNE4, RAB34, SMAD3, ACSL6, KDM2A, M6PR, PTK2B, PDE3A, H3C6, SCN2B, RPS6KA4, AMPD2, MID2, TNIP2, SSTR1, MYO1E, PAX2, ING5, MYOC, OXCT1, ANGPT2, UNC119, RPS12, MMP8, EPHA2, TRPC5, LPO, UCP2, AP2A2, NR2F1, PDCD6, IARS2, SCX, ITCH, CUBN, NDRG1, PSMD4, SLC40A1, TRIM24, ARL2BP, TOP2B, IGF2R, SLC3A2, KIF23, OR13D1, TGFBR2, IKZF3, KCNH8, SCN10A, FGFRL1, SPCS3, PGM2L1, AQP1, RNF43, ESX1, GJC1, PER2, SLC25A28, VPS4B, NR6A1, TOPORS, PSMB10, GADD45A, ANKIB1, ALDOA, NT5C, SNX27, JAK2, TBC1D22B, PIK3R3, OR13J1, NFKBIE, SLC30A7, CD40, IK, DCTN2, DHPS, FLOT1, IDO1, CTNNB1, POLG, KRTAP10-9, NDUFAF2, DEFB1, BMP7, TTN, LYN, CAV3, TENT2, BRD4, RPL35A, HOXA6, CPNE3, ACSL4, KCNA4, GRK1, WDR1, VAMP3, TRIM38, MRE11, ATP6V1E2, GALNT1, ADM, LEF1, TJP1, FMNL1, NECTIN3, MAGI2, PDGFB, GABRB2, CD74, CARMIL1, DNMT3B, ZFP36L1, POU5F1, SCPEP1, CXCL2, ALDH2, CYLC2, MLC1, MAP4K3, MUC12, ZNF639, TMEM178A, COX6B1, USP17L3, CDK5RAP3, PMEPA1, SCN1B, CDK3, APOBEC3F, SOCS6, MIS18A, TMEM119, ZNF280A, SMG6, SIRPA, PABPC1, CYP1B1, ING2, ICAM2, IKBKB, ST8SIA5, SNX2, CYSLTR2, SPTA1, APBB1, OR2T6, CDC27, E2F7, AHCY, YBX2, FOXO1, PCBP4, DAPP1, NMU, ANXA2, F2R, KLKB1, P2RY2, TNFRSF4, H3C3, NRXN3, OLFM1, SEMA3B, RRM1, DDIT4, WNT3A, KLK14, EEF1D, MOCS3, ETS1, TTYH2, GPRC5B, SGMS1, NPSR1, PCDH19, APLP1, CCT2, KLK8, GATAD2B, CUL4A, WDR36, INSL6, HOXA2, HLCS, WWC1, IL3RA, CACNG8, PRKD1, SLC12A6, H2BC12L, KMT5A, JPH1, MYC, FGF16, OR2W1, PSMA1, IL7, MMP3, DMRTA2, BEND3, DEFA1B, MCL1, MNDA, CREB1, MYL12A, FAAP20, CP, PSMD14, RGN, FOXO4, KITLG, PLA2G10, ATF7IP, OLIG2, FER, CXCR2, CAD, VAMP4, ALAS2, SPATA25, ABCA8, PLA2G2E, VAV2, ADAM17, TEC, ZACN, CHUK, RASGEF1C, MEF2C, RAC1, CTSG, SPTBN4, MALT1, NEUROD1, ATP5F1A, ITGB1BP1, SWI5, PRKAA1, TBL3, BMX, BST2, ARHGDIA, YWHAE, SLK, ATG9A, UBE2D1, RPLP1, ETV5, RPL35, VIM, EGLN2, EGLN1, EOMES, GPER1, UGCG, RAB4B, RBPJ, DEFA1, NAV3, ARPC1A, CEBPG, RPS2, MEA1, CD59, SYNGAP1, EP300, FAM9B, PDE2A, CSF1, NEK4, OR4A5, LRRK2, PDPK1, ATM, FLT4, MAPK8, UGT1A7, PPARA, CHIA, LOXL2, RAB11A, STMN4, FABP3, ATP1B1, RPS6, ADCY10, SENP3, KCNA5, BCL2L1, POLR3H, SERPINE2, ATP6V0A2, CSE1L, MTFR1, TP73, SPON2, ACTN4, COA6, GART, ZNF93, RIMS2, FERRY3, CPEB2, VAMP2, SLC22A13, CFL2, SPPL2C, ORC5, SLC30A4, SLC6A3, EFHC1, STAT6, GINS1, KIT, HNRNPR, CATSPER2, LRFN2, HAUS1, MTERF3, ERCC6, ZNF655, ERMN, SH3BP1
Column: pone.0200003.s006.txt--Unnamed_414

Genes (397): ELOVL4, IL15, LATS2, EIF2AK1, DAPK3, DAZL, FBXL3, ACVR1, SSR1, MICB, THBS1, RUNX1, ATM, MSH6, RP2, HELZ2, IGFBP3, SLC30A9, EPHA4, ZC3H12A, SDF2, LRTM1, VAMP2, LAMA5, PAK6, MYO19, SLAMF1, NSUN4, CHRNA9, ESPL1, CCKBR, HMX3, SLC22A6, ACMSD, PSMC4, DDX28, HAS3, TAC1, CLPX, MAFB, SLX4, AFAP1L2, IRF7, UBB, ABTB2, CNGB1, ACSL6, UNC93B1, SRC, PIGF, CDC50B, LIN28A, QPRT, PGR, AHI1, NEUROG2, USP1, KIF15, PPCS, PRKD2, OR6C4, EXOSC4, COPG1, ALS2, FOXH1, NPFFR2, DPYSL3, HTR2C, RIPK2, TBC1D32, WNT2, SYT3, CLASP2, NOX1, DEFA6, ESR2, MTCH1, TGFB1, BAD, TSSK6, COX7B, CYP17A1, PRSS2, IFT20, MED4, PIK3R6, VAV1, ARNT, INHBA, PTK2B, GPAM, HRH3, UBQLN1, ITGA8, TMX3, SASS6, TIGAR, DICER1, TNK1, SOD1, PTPRC, PLS1, PDE4B, PIP4K2A, PYGL, GJA1, LMCD1, LETM1, CALU, CCN1, WASF2, NGEF, ITGB1, MC4R, CCNH, ATP1A1, ADRB3, SPATA24, MAD2L1, FOSL1, GPS2, CDC26, SFTPA2, ATP2A1, NEFL, BMP5, WBP2, GRIA1, KCNN2, KISS1, HMOX1, SOX2, MUL1, MAGI1, ARPC1B, KCNQ4, ADRB2, VAMP4, CCR2, BIRC6, NOSIP, TRDN, DEFB103A, DLG1, DEFB1, CDK12, PAX3, PPP3CA, CLN3, CUL4A, MC1R, POLR2H, CHCHD1, SPOCK1, MEOX2, OPHN1, SOX4, FGF16, SIAH2, HACD3, TMEM35A, DGUOK, TNXB, MYH3, FOLR1, INTS2, UPB1, ZNF536, SHANK3, RORA, PRKAG2, KRTAP2-1, SALL4, DOCK4, SLC2A2, WASF3, FABP6, PDX1, SYT8, LRRC26, COBL, PGLYRP2, ILK, MAP2K2, CXCL2, CDC42BPG, RDX, NPHP4, KLF6, SSTR3, SUN2, NF2, CALCRL, PIK3C2A, BPIFA1, OAS1, ARHGEF11, MEF2C, SEMA7A, SLC25A13, ABCB6, SKP1, BCAP31, STAT1, MYH6, INCA1, TNKS2, PYM1, GLUL, ACVR2A, WDR48, STK3, PKD2, EMP2, GFRA2, TTC21B, PPM1F, RBM11, FKBP1A, VMP1, PDE2A, MIF, DNAJC24, TRAF6, DEFB104B, CD200R1, AVP, MICU2, CSTF2T, GNPTG, RGPD6, CFAP410, C1QBP, EPGN, NR2F2, LRAT, OR8J3, ADGRL3, CENPE, PSMD6, XPO1, COX8C, CACNA1C, ATF2, MAL2, C1GALT1, PPP1R9B, FZD3, KCNJ10, ANXA2, RARA, MME, ANTXR2, GPD1, ATP5PB, TLE5, TALDO1, SOX10, USP30, PSMB3, NGF, DUOX1, SPICE1, GDPD5, ARHGEF7, SGO2, ALPP, ADCY2, TREM2, KAT6B, XPA, CD2BP2, INSM1, XIRP2, PPP6R1, RNF41, TP63, ODF1, IDO1, RBMX, MAP7D1, DAB2, DCLK1, SLN, HLX, RPS4Y1, RPL23A, FGA, ZC3H3, TMUB1, EFNA1, SLC22A14, VN1R5, EGFR, OR8S1, NR4A2, SEMA4A, PRAMEF19, EFR3A, CDX2, CD14, KREMEN2, KIF2C, MPDU1, KCNH7, ETV5, AIM2, SRCAP, GGTLC1, TGFBR1, UBE2D2, VEGFD, SMO, DLD, LCN1, TG, ADGRL2, POLR2D, TRIML1, APP, BCL3, RAC2, KCTD19, SYTL2, BFSP1, IL2RA, SVBP, FEZF2, CATSPER1, OTOF, BOLL, SIRT1, PARK7, LUZP4, SPPL2C, MAOB, CAST, FGFR1, HES3, MEPCE, PPP1CB, ANXA10, STX1B, RAMP1, OR56B1, GHRL, ENC1, NDUFB4, PLXNB3, UEVLD, NUDT16, VIPR1, ASB7, FADS6, VAPA, PKDCC, ACAP3, WNT5A, PER2, HOXC8, DENND5B, KIFC2, NUMBL, MRE11, IFT172, RAD21L1, VAV3, ZNF703, P2RY11, SMG9, SCPEP1, LIPA, TNFSF8, TAF13, STAT5A, DAP, TRIM27, OSTC, DNAAF4, DKK1, GHRH, SLC8A3, LPAR1, MDFI, PLD2, VSIR, STMN2, CEP43, RAB12, FEZ1, RAG2, ZP3, SLC9A1, KCNK18, TUBB1, TIAM1, ARL6IP5
Column: pone.0200003.s006.txt--Unnamed_415

Genes (394): HCK, SPINK2, POFUT3, FEZF1, WNT9B, MRPL10, LAT, SOX10, MLH3, PPP3CB, HIF1A, WBP2NL, MBL2, EIF2AK3, MAPKAPK3, POLR2K, SLIT2, FMN2, RAP1GAP, DCP1A, ATP5PF, OR2B2, SLC7A4, DTNBP1, SS18, PTGES3, GOT2, VCL, CLASP2, RNF208, MAP4K1, EFNA4, TNFRSF11B, OPRL1, POLR2E, CAV3, KIF20B, KAT2A, PTGS2, SMAD2, DNER, TMED7, RHOB, PABPC1, CRH, SIRT2, NSF, TRPM4, IGF1, CDH2, CDC42EP2, C5AR1, TIPE3, SCN2B, DRD2, TCAF2, PPBP, WNT3, BUB1, MAP3K9, MORC2, PRKACA, OSBPL9, RRP12, EIF3C, SMARCA4, TRPV2, SLC39A4, METTL1, KLK2, KCNJ15, MME, HTRA2, PLCB3, GSC, SECTM1, FGF2, POU1F1, IL12B, ATP6V0A2, VPS4A, PPP1R10, RPL26L1, MYO5C, DCLRE1C, SPHK2, PER2, ANKS4B, PSMA3, KIF3B, ERO1B, SOHLH2, DCC, FIGLA, RGS14, PPP1CA, NDUFS6, PRKAR1A, WASHC2C, PARM1, RIN1, RNF19A, SELP, PFN1, SMC6, PHYHIP, AK1, MFNG, PAM16, FKBP4, RORB, PSMB5, CHMP4A, MRPL4, AGFG1, WNT1, DHH, PIN1, COPS5, NCOA2, PTPN1, ASF1A, BCL11B, CELSR1, PKN2, SLC6A13, CRMP1, FZD1, ATP6V1G2, GNB2, HTR2B, SETDB1, SMAD9, TLK1, B3GAT3, TNF, TLR1, IL10, CORO1C, IL6, VPS25, TRIP12, IDH1, RBFOX2, MYO1D, SEC22B, CDK5R1, CDC34, ARHGAP33, POLE2, SELENOI, THPO, TSGA13, AAAS, PPY, GRHL3, CYP1A1, ADCY5, TRIM72, PAX1, DEFB116, PES1, H2AP, MAP3K7, HAUS3, RANGAP1, DTYMK, ARHGAP31, ZNF622, LAMP1, CACNA1H, RAB11FIP3, CCND3, RPS23, MDM2, NF2, H3C2, PPIE, CCKBR, ZSCAN29, CASR, AQP1, NRG1, COL1A2, AVPR2, PCYOX1, CD79B, HMOX1, OMA1, KIAA1958, TCF7, MAP3K8, NUMB, PINK1, TLR3, SNTA1, OMD, NCKIPSD, DMRT1, BRCA1, CST1, FGF3, TUBGCP6, CACNA2D1, GALNT12, CADPS2, CNR1, SHROOM4, TRPV4, WNT3A, SUFU, STAG2, CAPN2, CELA1, SFR1, ALG1, HIRA, PPFIBP2, SLC6A9, TMIGD2, RINT1, CALR, NT5E, GLTP, TELO2, SOS1, SCN11A, ACSL1, COCH, CDK5RAP3, CTTN, GPT2, HAND2, LCP1, SLC7A5, OR8G5, LCK, PTPRM, LIPT2, CD44, ABCA1, CASC3, CLN8, MARCKS, PAK1, RGN, F2RL1, SUN1, FYN, FGB, PDGFRA, RIPK2, PLCG1, DVL3, PCDHB4, CLDN16, UBA52, MAP3K15, FGA, ECD, BICD1, RMI1, RAB31, ACTR3B, THBS1, CAT, PNPLA4, MAP3K11, SLC8A3, CTSS, NIPAL1, NMUR2, CTSE, CLNS1A, ERCC6, SGCG, RPL13A, TBC1D4, SLIRP, CLDN18, RAPGEF1, TTPA, H4C1, TNPO3, NOD1, PSMA8, UBE2D3, SIRT4, HSPA2, KEL, ADAM17, AKAP13, PEBP1, TMEM119, SLC28A3, PPARD, XBP1, PREX1, WDR1, ENG, MAPK8, COL16A1, PDE6D, FBXL22, OR6S1, TLN1, TRO, GCG, HMGCLL1, DHFR2, IMPG2, PCOLCE, MAPK1, GATA3, ASH1L, CCK, MARK4, SDC3, LAMB1, CLN3, NUCB1, MAP1S, NFKBIA, SLC6A1, TAF13, RAE1, CAV1, TGFBR1, NIPBL, FLT3, CAV2, ADRB2, DDX20, ZNF773, POLR2D, RHOH, AHI1, AKTIP, GDF6, NDUFS3, GPC5, SLC17A3, CDH23, PTK2, SLC34A1, NOS3, TK1, PSRC1, DNAH5, MYBL1, PLA2G10, ADCYAP1, NKX2-6, ABCC9, POSTN, ABI1, KLF4, PAM, CPNE5, DNAH7, TNKS, FSD1, TGFBR2, MRPL15, TXNL1, SERPINF1, OR56A5, BTN2A2, RPL17, ANKIB1, KRT18, ARPC5, NECTIN1, CWC27, FOLR2, PDX1, HMGN2, CALCA, CFTR, AQP12B, CTF1, CALM1, ARC, CHRNA3, HOXD8, NKX2-2, TAF6L, FBXL2, ABCA12, ABCF3, F3, QDPR, PRKCA, CDC6
Column: pone.0200003.s006.txt--Unnamed_416

Genes (398): RASGRP1, SP7, CLCN3, RBM41, NDE1, APOA5, IL12B, VANGL2, KLHL32, SAR1B, CACNA1D, MTCH1, H1-6, SDC1, LTBP1, SLC35B3, TEX101, FRK, DMD, MORF4L2, CMKLR1, LARGE1, RPS6KA3, DCPS, PRAMEF10, MGAT1, TFAP2B, DIRAS2, EPOR, RNF111, PINX1, CRY2, ABL2, OR51A7, CD74, TUSC3, CEP350, MCTS1, OR6F1, RHO, GABRR2, CLSTN2, OGDH, GPIHBP1, CREB1, OAS1, PLP1, AGBL5, SPRY1, CYP7A1, VPS18, SYT6, XIAP, LTA4H, PRMT1, TSG101, PRKACA, ITM2B, TNFRSF12A, RAPGEF1, ARG1, CDC20, OR6B3, TGFB2, RIMS1, TBC1D20, CXCR3, GBP2, FGB, STX4, MC1R, TMOD3, MRPS2, PBX2, TXNRD3, NEFH, SAFB, HJV, LALBA, CCL5, MYBPC2, EVL, NTRK3, AP3D1, EDAR, LDB2, MOV10L1, ZNF521, SOX11, CACNA1S, SLC16A10, PIK3R1, NR1H4, GNAS, YKT6, SOD1, GPC4, IGF1, ZFP36, LRP2, KRT37, ATP2A2, NCAM1, ARFGAP3, PDCD4, FAAP24, RUVBL2, HSD17B4, WLS, CSNK1A1, HCRT, CLVS2, C1QTNF3, FEM1A, PAX8, F11R, RPL9, GABBR2, EDA2R, DDC, PSMB2, MKS1, CLEC1B, CYP11B1, HMGB1, HIVEP2, CHCHD5, RPS12, TUBB4A, LPIN3, HERC5, TBX5, RALA, ATP6AP1, SKIC8, PFN2, USP28, KCNJ13, KRT27, CLK4, LGALS9, BEST2, EQTN, KCNJ11, HDGFL3, DNAJB1, PATZ1, PTX3, NTRK2, ELP4, CNOT7, PGAP1, F2RL1, TMEM67, ACTB, KCNA6, RPS19, CD24, SPAST, RAP2C, RAB11FIP3, CECR2, WNT9B, UBA52, HIRA, PIGU, RNF125, HK2, PALMD, CNOT4, ATP5PF, YWHAH, EPB41L4B, PPP2CA, NCK1, KIF4B, PSMD6, KCNMB4, YAP1, SLCO3A1, AUNIP, SHARPIN, MACIR, CADPS2, ATP2B1, PPP2R1A, DNAI1, CHRNA4, RPH3AL, JADE1, GBX1, PSMD14, UQCRH, CHMP2B, SRSF6, SHH, OR9G4, EFHC1, ZNF365, SPHK2, DPH6, DYNAP, RRAS2, GAS6, PRKCE, RPL39, RPL6, FOXF2, ROCK2, IKBKB, CTRL, SUPT6H, STX1A, COL16A1, SFPQ, ZWINT, RPL35A, ARL4A, PPM1B, PARK7, RXRA, ALDH8A1, SLC6A4, H3C13, ADSS1, VAX2, CYP2W1, AIF1, PRPF6, OR2C1, TWF2, RTN4RL1, SOCS7, TBX3, FOXO4, OAS3, PSEN2, STRA6, MTX3, APOBEC3G, CORO1A, RAB3A, EEF2, CTLA4, TBX22, DVL1, BCR, CTSE, MTCL1, NRARP, PDGFB, TUB, EPB41L3, PDPN, TNC, IFNL3, WDPCP, RND3, MEN1, CACNA1F, CD27, FAM107B, BDH2, CSPG5, MAN1B1, DCAF6, NUDT12, KCNJ6, COMT, MRPL11, PLXNA2, NPNT, EPS8L2, DYRK2, AGO2, SOX2, NOD1, ATF5, HARS1, XRCC3, TUBGCP6, RAB43, KDM6A, DEGS1, SGPP1, NDUFA7, COX11, TP63, ADM, CAMK2B, CNR1, MAP1LC3C, SACK1A, BYSL, STX3, TOMM40L, DEFB112, NDRG4, RNF185, ARMCX3, VAV1, MDM2, HSP90AA1, SLC25A5, SKIL, IDO1, PIK3CB, CLN3, RBMXL1, DUSP9, NR4A2, C1RL, ARHGAP24, ART1, PRKAA2, SRR, FLOT2, L1CAM, SCNN1G, H3C14, CHRNA3, BOK, RIPK4, MOS, DOCK7, COL15A1, NUP50, UPRT, UBE2E1, MAP2K1, GRIP1, ATP6V0B, CHMP1A, TNFSF11, DGKI, SPATA31A7, ZNF708, NEDD4L, HES5, ADORA1, CD46, GGT1, AGTPBP1, MRPS11, TLR3, TCEA1, AURKA, NTSR1, CXCL13, ADGRA3, TP53I3, IFNGR1, XBP1, PSRC1, LIPE, PYGO2, CHAF1B, PSMF1, SLC9A3, DNAH1, VCAN, E2F4, GLTPD2, CRYZ, DDX19A, PYDC1, SGK1, ELL3, BICD2, RHOC, LCLAT1, STEAP1, CCN1, CCDC39, PSMD9, OMG, ICOSLG, ACP5, WEE1, AKAP1, H4C13, UBL5, FYTTD1, CBX5, WDTC1, GRIA2, IL7R, STAT1, UTP14C, SGSH, TUBA3D, SSNA1, MPST, C4B, LRRTM4, OPA1, MRPS15, IQGAP1
Column: pone.0200003.s006.txt--Unnamed_417

Genes (396): FLRT3, ACTR2, TRIM9, WWC2, TMEM88, PSMD13, TRUB1, NCALD, CCL3L1, BRCA2, REEP2, ATG3, C1QBP, MRAP2, MEN1, GLRB, GHRL, KIF27, RNF185, POLA1, NDEL1, NOC4L, HACD1, NDUFA1, RNF180, FOLR1, TERB1, ACAA1, COX14, ONECUT1, PDPK1, BARX1, HSPA1L, CDC25A, HMGCR, DLG4, CABIN1, PIDD1, CTNNB1, IDO1, ENTPD3, SLC25A5, RUNX3, SRPX2, FTCD, TNIP3, MAPK10, GRIP1, RGS1, GRIN2A, GPR37, CD59, UBTFL1, CLVS1, ACTN3, TGFBI, GRB2, SOS1, B4GALT1, RBP4, BUD31, USP31, BRSK2, CHMP4A, MAF, SIRT5, ESRRG, HAMP, AGL, VPS35, APOB, RAB3IP, FHOD1, DNM2, PUM2, CUL9, TAP1, MYO7A, RAB11FIP5, ELL, TLR4, THEMIS, LGR4, REP15, FLCN, TGFBR1, SLC5A7, RNF217, ATP2B1, MPO, SLC2A8, CSF1R, MMP1, STK24, FOXP1, PSMA5, MAPK1, SNAPIN, P2RX2, PKP4, FGF10, CCNA2, OR4N2, BUB1B, CHGA, DAXX, PKD1, BAIAP2, SFXN2, SYDE2, HTR2B, RGS9, SYT14, CATSPERG, CD80, PALLD, AGO2, CAV1, COL1A1, CPNE6, BRD7, PBX1, SPPL3, PRKCG, EPHA2, IL1A, STUB1, XRCC2, FNDC3A, ZHX2, FZD4, RPL3, GRIK4, PPP2R3C, SRF, SLC6A3, MDM2, XPNPEP1, CCZ1B, VEGFD, LEP, TIAM1, INSR, ARHGAP17, NTRK1, NEFL, PHACTR4, SIAH1, HMG20B, OR6B2, PTBP2, PPP1CC, STXBP5L, SSU72, ANK2, NUBPL, FCGR2C, PTGER4, GAS2L3, GHRH, OR52D1, TESC, LRP8, H2AC18, SYTL4, PEX7, RPS29, PIM2, PRKCB, CEP170B, ADCY8, NFKB1, LAMA4, RORB, EXPH5, TFAP2B, KCNS3, NME5, MUC17, BNIP3, UCN, CNGA3, OR4C12, ALDH3A1, AEBP1, SPACA1, YTHDC2, CHRNA4, IL2RB, TBX6, C1QC, RRAS, ADAM22, PLXNA4, TMEM114, GNAT2, COL11A1, XPO4, VSX2, DPYSL2, SQSTM1, IDUA, CSF1, CD46, FGF9, ITGAL, CLCN7, RPS6KB2, RAB7B, ANO2, NHERF1, INS, DMRT2, ESR1, INHBA, OR2Z1, SART3, RPLP1, KITLG, STX10, UFL1, PFKP, HIRA, ANGPT2, DOCK8, ADRB2, TOMM70, TLR1, CEP192, SNAI2, HLTF, NRCAM, HS3ST3B1, DNAAF1, CCNL1, ROBO2, MRPS22, DTNBP1, ATG16L1, EDA2R, STARD3, TRPA1, KCNJ10, NOVA1, GRHL2, DPEP1, DENND2A, KCNT2, KCNIP4, LDLRAD4, AK3, H2BC1, SNX6, ECT2L, NDUFB5, ANXA9, LRP4, MYH6, BMPR1B, MTMR1, TMEM97, TNF, MLX, SACM1L, CYBA, RAB13, PSMD9, LAMTOR2, CALM3, SLC26A7, TSPY3, CCL3, GGTLC1, NPHP3, OR4S1, FEZ1, SPATA31E1, ADAM18, RGP1, FAU, CORO7, BMPR2, SMC1A, HDAC1, CALCR, MYO18A, PRSS2, KCNJ14, FGR, COL6A1, SEMA5A, FBXL5, ARHGEF2, STXBP2, RPS3A, FBXW4, SPESP1, EPHA3, F9, RUNX2, HNF4A, ZMYND8, UQCC1, CSF2, SLC30A10, UGT1A1, STRN, ADAMTS13, CSDE1, HRAS, UBE2D1, TP63, FOXG1, RYR2, SRPRB, TGFB1, PADI2, BTLA, OR5K1, OR14K1, RBX1, HGSNAT, ZGPAT, RAB14, HASPIN, SERPINB9, B2M, PLN, TRPM7, MINK1, CENPE, BIRC2, ACOD1, BTBD3, ADA, FBN1, SLC36A3, TFF1, XPA, SLIT2, UBE2E2, GAL3ST3, LRRC46, CLCA1, CFHR5, IMPACT, EFNB2, TRIM31, AZU1, IL23R, ZNF326, NLRP3, CPTP, VAV3, OR2M7, ADPGK, SLC1A3, BDKRB1, KNL1, NR0B1, CDK5RAP1, DBX1, OR5L1, PTRHD1, MAPK14, CELA1, DUSP21, COMMD9, NT5C3A, BAZ2A, TPD52L1, ANGPT1, SERPINI1, SELENOT, SOD1, VANGL2, SIAH2, ATP6V1B1, TRIM67, STAT5B, IL7, IL27, GAPDH, PDCD10, TRNAU1AP, DGKD, MYO3B, LIN28A, DAPK1, AUTS2, SLC26A4, ALDH18A1, AKAP5, HAUS2, ALDOA, CTR9
Column: pone.0200003.s006.txt--Unnamed_418

Genes (395): PLXNA4, TADA3, DPY19L3, CDC42EP3, HLA-G, PLA2G5, MAPK3, STK39, CALM1, GPHA2, SLF2, TRERF1, P2RX5, KIF5B, ARID3C, MADD, ABCC9, ADAD1, SEC23B, MAPK8, THY1, IFT140, ABI2, KLRC4-KLRK1, WBP2, KNG1, PEX26, TSHZ3, DRGX, PRKCZ, LOC102724197, HNRNPA1, USP9Y, CCNI, ERCC2, AGO4, ZNF213, DRAP1, AMBP, AMOTL1, FTO, MAP4, CDK3, SH2D3C, EXOC3L1, RNF141, EPB41L5, KRR1, ADCYAP1R1, CHP2, RP1L1, PTK2, SMO, AMDHD1, UBAP1, FANCL, SERPINE2, DUSP1, AK5, PPFIA1, BCL7A, NLGN1, LTK, RTN4R, FLOT1, NEU4, KIF11, MASP2, AFG3L2, ENAM, RPS6KB1, PSMC4, TENM2, F12, SLC25A27, TMC1, MTHFD1, TMF1, PDGFRB, ULBP3, CCDC116, PTGER3, UTS2, SNX32, PLD1, SLC24A2, PARVA, PFKFB1, RXRG, DCDC2, NLRC5, ETF1, CDK5R1, AMPD3, AFTPH, IDS, FCER1G, SOX8, ITGA4, SKI, TBK1, IFNG, UNC5B, CCR1, LGMN, BID, OR8B8, NRG3, IYD, MAPK7, CARM1, AQR, AR, RHOB, EPS15, OR52K1, F11, LTBP2, EDNRA, NUP37, YTHDC1, SALL3, TREM2, OPN5, PRDM7, CHCHD6, RFTN1, SNX6, TKFC, PZP, NPHP3, NECTIN2, AK2, PRKCD, ATF2, TCF7L2, CCIN, RAB3A, CCR2, CHERP, MTX3, NTRK3, RIPK1, CC2D2A, FNDC3A, PTTG1IP, NR1D2, CXCL12, GLUD1, FGF17, BBS10, GAL3ST4, GABRA1, RGPD8, TBC1D4, WASF1, MICA, NECTIN1, XIAP, BAIAP2L2, PBX1, PKIA, CDC14B, CDK5, NUP160, DDR2, RGS2, MVD, GIPC1, CDC25B, DSPP, YWHAE, OR52I1, NDUFC2-KCTD14, ALG2, DOP1B, KDM5A, LGALS1, GRIA4, DAB2IP, SHOC2, ZC3H12A, IL33R, TELO2, SIPA1L1, MGST3, RFX6, LRP6, PSMB7, IL6ST, HTR2A, HBZ, A1BG, EIF2S1, IFT25, NPBWR2, SYK, ADCY5, CTH, LLGL2, MST1, INPP5K, NEUROD1, TRAPPC6A, PLAT, PPP2CA, PDGFB, TBC1D19, TBC1D8, GHR, CLPX, PLCD4, SFRP5, PLPPR5, FXYD1, RNF5, DAB2, OR13C5, TFIP11, DLG3, ZNF746, COX14, SSX2IP, BMP8A, TMEM138, EXOC7, LRRN2, CREBRF, OVOL1, HHEX, IL10, ZDHHC17, UBE2G1, NNT, SS18L1, CUL4A, CDC27, KDM6A, RPS21, CDKN1C, RPS3, OR5T3, EIF4EBP2, RPLP2, MRPL1, TRIM13, ARSB, MDM2, GPLD1, ABCC6, FDXR, PSMC2, TWF2, BAG4, RAB35, MAFB, MAPK9, DEFA1B, MRGBP, LTBP3, TSPO, CLDN5, POLR2I, CD86, RPS27, CENPW, PSEN1, BEST1, LSM14A, MKRN3, ADGRE2, LDLRAP1, OR2T33, GREM1, MZF1, CABLES2, RNF149, TSNAXIP1, OR4K17, ANXA5, ANKRD23, OR4K2, LRRC17, SLC25A1, SHC1, OXA1L, GNG2, SYT2, TF, CD24, CXCL8, SLC5A5, PLA2G4C, ITSN2, NUBPL, UBE2D2, WNT5B, OPN1MW, THRB, MAP3K20, FZD2, MYO7A, NGFR, PRKACB, NR6A1, BTG2, ATP1A4, CLIC2, SLC34A1, MMGT1, SAMHD1, KDM5B, OR2W3, FABP1, GSTM3, RLIM, NLRC4, NPR1, MED1, CCL8, EHD3, FZD7, FAS, YIPF1, RFNG, SLC5A8, CSF1R, PEX7, DES, POLR2B, TP53BP1, ATP6V0C, SLC39A6, RABGEF1, SULT2A1, UCHL1, MGST2, GLS, MBL2, XAB2, CASP2, PLCE1, PAM, CD84, MSN, CDH18, OVOL2, SEC24B, SCT, DDIT3, MMP1, CNIH4, MTMR2, P2RY1, COL25A1, FASTKD2, PPP1R12A, KCNU1, CDK5RAP3, NCBP1, TIMP1, NOS3, UBE2J2, BMI1, CNOT4, CXCL9, CNOT6L, DDX50, ALK, CA2, ABCB9, ALPL, ADCK1, LEF1, ADCY7, PDCD7, TCERG1, CYBB, TUBGCP4, CCL4, GLRX2, NCOR1, SPAG9, MBD1, PLXNA1, CACNA1C, PSMC5, UGT2B7, ACTA1, DHFR, NFATC2, VWC2, SERPINF2, NUMB, SRA1
Column: pone.0200003.s006.txt--Unnamed_419

Paper: PMC6049916 (part 97 of 145)
